Paper: PMC10849790 (part 4 of 7)
Source: Rummagene, which extracts columns of genes from supplementary tables. Genes are given as human symbols even where the study used another organism, and not in the table's order.

Column: CPR-57-e13545-s005.xlsx-prolife_vs_myoblast1SJ_expre-label
Genes (13): CAPZB, FXR1, SRSF7, RBM24, RPS24, RAD21, CCT2, SURF6, ATP5F1C, ILF3, HNRNPA3, CCT8, TPM1

Column: CPR-57-e13545-s005.xlsx-prolife_vs_myoblast2SJ_expre-gene_short_name
Genes (640): VCP, SRRM1, PNRC1, ACTC1, PTP4A2, EEF1D, TCF12, SLC25A3, ARPC4, TNNC2, ARPC1B, ID1, SNRPD1, ALDOC, RPLP2, HSPE1, GSTM3, DAZAP1, MRPL35, CCT8, COPB2, GPI, SMARCA2, TIMP2, SEC11A, SDHAF2, ATOH8, EIF4A3, CCNB1, CDC5L, UQCRB, SYNCRIP, RPL5, IFIT5, PCNA, SRSF11, S100A6, SOD1, PSMA6, NDUFS2, ACTG1, PSMD1, MYH9, RPS15A, GLRX5, OASL, NCOR2, TMED10, PAFAH1B1, SMARCE1, CBX3, LAP3, H2AZ2, SUMO2, COX5A, PDCD5, POLR2L, GPC1, THY1, PPFIBP1, RPL22L1, RALBP1, SPCS3, PFDN6, HNRNPA2B1, PSMA3, NTMT1, YWHAB, ARGLU1, NDUFS8, EIF2S2, RPS21, MCTS1, CSRP1, FKBP1A, BRI3, PSMA5, PSMB4, ATP5PB, RPL38, PPIG, TRAM1L1, RBX1, ITGB1, ATP5MC1, MRPL24, PNN, BUD31, CSRP2, EIF5B, ATP5MF, EIF2S1, EIF3J, PSMC6, HYPK, GCSH, HNRNPA1, IFI6, NDUFB3, NOP16, RPL37A, GCLM, SMC2, KPNB1, UBA52, CCND1, PSMA7, MRPL57, RASSF1, GAPDH, COL1A2, PRPF8, RANBP1, MRPS24, RPS23, GTPBP4, HMGB3, STMP1, EIF4EBP1, MRPL43, LDHB, PRKAR1A, NPM3, ROMO1, RPS16, ATP5MC3, EIF3A, MCRS1, NSA2, NUCLEOLIN, EIF3B, H3-3B, RPN1, PSMB7, CACYBP, SERBP1, HNRNPR, YBX3, HNRNPH3, COX5B, RWDD1, KDELR2, GNL3, RPL7, RPLP1, RPL35A, RPL36AL, RBIS, NDUFV3, SPTBN1, RAB6A, MYH10, RPS13, ATP6V0C, RSL1D1, HDGF, RPL17, NDUFB5, SUB1, RNF130, TAX1BP1, HTRA2, UQCRC2, UBL5, TMEM258, MRPL12, ANXA2, NOP56, EIF1AX, MICOS13, EIF2S3, PPIL1, RPL10A, NUCKS1, JPT1, COX17, PHLDA2, TOP2A, HNRNPAB, TIMM17B, TMED2, ANP32B, HINT2, TMEM9B, UBE2C, WDR3, UBE2G2, TBL1XR1, FKBP3, GNG5, DNAJC8, GPX4, DPYSL3, GSPT2, RPS11, OAZ1, SSR2, TNNC1, SRSF7, HMGN4, NOP53, CSNK2A1, RPL36, RPS3, HMGB1, PARP1, UQCRQ, EIF3F, DNAJC7, NUDT16L1, PSMC2, NDUFB1, SFPQ, RPS12, HDAC2, FAM133B, TCOF1, RPS7, HM13, ZNF706, PSMD12, BIRC5, PPP1R9B, UBE2D2, RPS17, RPL39L, EPRS1, RPL26L1, MSN, KPNA4, RPL21, SNRPE, HSPA8, NDUFB10, KIF4B, TOMM6, FUBP1, BTF3L4, ATP5MK, ARPC1A, SKP1, POMP, LYAR, ATP5ME, RPL15, EIF3I, EIF6, DYNLRB1, RNH1, ZNF593, GRN, RPL8, MRPL18, SET, TMSB4X, EIF3H, PRDX1, COX6A1, S100A10, TIMM13, COX7A2, HSBP1, RTF1, NOP14, ATP5F1C, CCT2, NDUFA10, METAP2, COL5A1, TBCA, IFT20, ADH4, RPL24, MAGOH, RBM39, SERP1, HSP90AB1, ZNF207, RACK1, ACTR3, HNRNPDL, MRPL23, ARCN1, PLOD1, DNAJC2, NME2, HNRNPU, NIFK, PRRC2C, ACAD9, PSMC5, SNRNP27, TIMM10, ARL1, EDF1, FGFR4, TXN, NUTF2, ATRX, MRPS23, NDUFS7, PABPC1, CYCS, MRPL9, MRPL27, IPO5, EMP1, S100A11, TPX2, PDIA6, CANX, VAPB, COX4I1, ATIC, EIF1, PPID, NMRK2, CST3, PSMB3, TIMP3, ATP5PF, FTH1, EIF5A2, RPL29, ERH, PSMB1, SPCS1, RPL12, RPN2, TOMM20, DYNC1H1, COL1A1, NDUFC2, ATP5MJ, RPL35, SAT1, CHMP4B, BTF3, AHSA1, NIP7, SVBP, ASNS, DCN, CTPS1, RBM10, SLC25A5, NDUFS3, RPL18A, RPS3A, RPS4Y1, RPS6, RPL23A, TPM3, PRELID1, MRPS11, BSG, YBX1, EIF3G, CAPZB, HSP90B1, SMDT1, H2AZ1, UQCR11, LSM3, EEF1B2, NPM1, RPL9, UCHL5, SUMO3, KPNA2, IMPDH2, PGLS, CRIP1, MBNL3, RPL7L1, PUM1, TPT1, UQCRHL, RPS24, PRDX3, DDX5, RPL14, SELENOK, RPS20, URM1, TPI1, SNU13, AIMP1, SNRPN, PIN4, ATP1A1, CALM1, EIF5, PSMA2, DSTN, TRA2B, KARS1, PSMC3, NDUFA6, DNAJA2, SEC61B, EBNA1BP2, COX6C, IPO7, ZC3H15, EIF3D, COX7B, ATP5F1B, MRTO4, SNRPD3, TNNI2, NDUFAB1, THOC7, EEF2, NDUFA5, SNAPIN, PDIA3, EEF1A1, CDK1, RPL6, TOMM7, ENO1, AARS1, NDUFB4, FDPS, CDKN1B, SSBP1, PSMB6, RPS10, MRPS21, SLIRP, UQCR10, ARPC2, DDX27, THRAP3, PPP1CA, TBL1X, UBE2N, TUBA3E, NHP2, CWC15, PSMD3, FAU, SPC25, COL4A1, REEP5, CALM2, NDUFB2, TPM2, VDAC2, COL6A3, CD47, PRDX4, TGFB1, RPS8, RPLP0, ILF2, NDUFB7, ATP5F1D, RPL37, C22orf39, RPL34, RPL30, C1QBP, PPIA, RARS1, HNRNPH2, LUC7L3, UQCRC1, PSMD14, ABCE1, DBI, ALYREF, RPS19, MICOS10, RPS2, RPL3, NDUFB8, GHITM, CORO1C, SSB, DLGAP4, RAN, NDUFA8, VCAN, HSP90AA1, SRSF3, STMN1, UBB, RPL4, PSMD2, ATOX1, RPL19, DKC1, SPTAN1, LAMTOR2, MDH2, PSMB2, GPX1, MRPL40, U2AF1, CAPZA1, UBE2D3, AKIRIN2, VIM, PSMA4, DOHH, DEK, EIF4G2, CHURC1, MRPL28, RAB1B, ATP5PD, TOMM40L, RPL7A, CHCHD10, COPE, NDUFS5, SPEN, LLPH, APLP2, CCT5, SMARCA5, MYF5, HMGB2, CDC25B, NDFIP1, UHRF1, SEC61G, RPS28, CKAP2, BCAP31, LDHA, MANF, LAMTOR5, PRPF40A, RPS29, TMSB15B, HSPB1, CDC20, RPL23, RSL24D1, RPL11, POLR2E, NDUFB6, RPS27A, CENPF, PNISR, RPSA2, PSMD7, CPLANE2, TMEM223, BZW2, ZC3H13, RAB7A, H3-5, PSMD4, RPL13, LBR, COX7C, RPL27A, NOP58, NAP1L4, HYOU1, BRD2, NASP, TMED7, PHPT1, HSPA5, CD99, LMNA, GNAI2, MAIP1, NUS1, HNRNPA3, TIMM44, SAP30, SIVA1, SAP18, PPDPF, BASP1, CDV3, FXYD6, DAD1, RDX, ACTR2, MYL12A, HSPA9, RPL31, BZW1, FERMT2, SLC25A6, MRPL33, CSNK1A1, ASPM, ETFA, ACTB, PFDN5, PTBP1, AKAP9, POLR2F, RPL22, RPL32, SERPINE2, CD81, CCT6A, NDUFB9, MRAS, NAP1L1, EIF3E, TMED5, EIF3M, EIF3L, PPIB, TCP1, RPS15, SREBF2, GNAI3, PSMD6, HDLBP, RAD23A, MAPRE1, DDX46, TCERG1, RPL27, RPS14, NDUFA13, TPM1, COXFA4, PFDN2, MRPL51, SNRPF, PGK2, HSPD1, PHB1, ANXA5, PFDN1, OTUD6A, PPA1, PMP22

Column: CPR-57-e13545-s005.xlsx-prolife_vs_myoblast2SJ_expre-label
Genes (15): PRRC2C, EIF5, CSRP2, TPM1, TIMP3, PUM1, EBNA1BP2, HNRNPA2B1, RPS24, CAPZA1, SRSF11, HDLBP, IFT20, FGFR4, SFPQ

Column: CPR-57-e13545-s005.xlsx-prolife_vs_myoblast3SJ_expre-gene_short_name
Genes (646): NDUFB6, ATP5MF, FHL3, CDV3, NDUFV3, TMED2, COXFA4, OAZ1, TMEM223, SMARCA5, CSNK2A1, SNU13, MRPL12, CAVIN4, HNRNPH3, ETFA, BRD7, COX5B, CTPS1, CHCHD10, URM1, THRAP3, SAP30, HNRNPU, GNL3, MRPL18, ACAA2, TIMM44, HNRNPR, IFT20, EIF5A2, RPSA2, POLR2E, RPS3A, TNNT3, ARPC1A, HDAC2, PIN4, EIF3E, COX6C, CCT2, PDCD5, PSMC1, PSMA6, PSMD12, VCP, MRTO4, TPI1, NOP53, CWC15, POLR2L, RPL21, RPL35A, PSMC5, BTF3, HSP90AA1, ROMO1, ATP5F1D, APLP2, KPNB1, SEC61B, SELENOK, BTF3L4, CCT7, RPS17, SDHAF2, COX4I1, VAPB, CRIP1, PSME3IP1, GSTM3, RPL18A, SVBP, PARP1, PPDPF, CCT5, PRDX3, PSMD6, DSTN, CPLANE2, RPS29, COL1A2, TPM2, CRYAB, NPM3, NUCLEOLIN, CBX3, ACTC1, POLR2F, RPL14, UQCR10, HSPA8, LDHA, STMN1, RAB1B, IMPDH2, PRPF40A, PRDX4, DOHH, RPN2, PFDN2, OASL, S100A10, RPS15A, H3-5, FKBP3, EIF3I, CDKN1B, SRSF3, GLO1, SERPINE2, RPL19, GADD45A, MRPL40, EIF3L, ID1, RPS28, EIF1, RBM24, MICOS10, RPL30, EBNA1BP2, SUMO3, IFIT5, NEXN, FABP3, SNRPD1, HSPA9, NTMT1, EIF6, SNRPE, PHB1, HSPE1, IPO7, MRPL28, EIF3A, RPN1, IPO5, CHURC1, EPRS1, RPS10, ASNS, LMNA, SPTAN1, MRPS33, MYL11, TIMP2, DNAJC8, JPT1, SNRPF, NDUFB2, STMP1, RPL22, RPS8, MICOS13, DEK, RPL7, EIF4G2, RPL34, RPS11, PGLS, KARS1, RPL13, OLA1, EIF3G, ENY2, RPS3, HNRNPA1, PABPC1, NDUFA12, RPL3, TMSB4X, ATP5F1B, SMDT1, UBE2D2, H2AZ1, YBX1, ATP5PD, UBE2D3, SAT1, LSM3, RPS20, BSG, ATP5F1C, NDUFB8, MYH9, AHSA1, RPL15, EIF3H, RPS6, NME2, PSMB6, ZC3H15, ATRX, KPNA2, BZW2, HNRNPA3, TPT1, LLPH, RPS24, MRAS, MRPL57, UQCRB, PSMC2, MAGOH, YBX3, RPS16, RPS23, TXNDC17, SSBP1, FAU, ATP6V0C, ARPC4, PNISR, PPFIBP1, RPL11, NDUFA6, EEF1D, HSP90AB1, LDHB, ATIC, MRPL16, LBR, RPS27A, BIRC5, DLGAP4, THOC7, HSPB1, CSRP2, KDELR2, SLC25A6, RPL5, MYL1, SSB, BCAP31, RPL29, ATOX1, NAP1L1, UBE2F, MRPL43, SAP18, VDAC2, MRPS24, ATP5PF, FTH1, RPL7L1, EIF2S1, MRPL33, DAD1, CKAP2, HSPD1, PHPT1, GCSH, ATOH8, RPL36, EIF5B, PSMC3, POLR2I, LAP3, TRA2B, SNRPD3, MYH15, BZW1, TCOF1, PPIL1, OCM2, CDC5L, PSMD4, ANKRD1, PCNA, HDLBP, RPL17, FAM133B, USO1, TNNI2, MT4, PDCL3, PDIA6, MDH2, TCF12, ERH, ANP32B, ACTR3, PGK2, DBI, CCT8, CANX, GADD45B, RBIS, PSMA2, CDK1, HSPA5, CCT6A, CALM2, GPX1, MCRS1, RANBP1, RDX, UQCR11, EEF1B2, SREBF2, HM13, DNAJC7, PSMB4, ACTG1, PTP4A2, SNAPIN, DES, MRPL23, SMARCE1, TIMM13, BUD31, EIF3J, PSMB2, MRPS11, ATP1A1, AKAP9, RBX1, PSMC6, SRP9, PSMA7, RPS15, H2AZ2, ZNF593, PAFAH1B1, RPL37, NOP58, PNN, NMRK2, TNNC2, HNRNPDL, PSMD2, SUB1, SDF2, UBA52, EIF3F, SPC25, MRPS21, RPL27A, EEF2, LAMTOR2, RCHY1, ALDOC, RPL37A, TOMM40L, PRPF8, TXN, ATP5MC1, S100A6, SLIRP, EIF4A3, PTBP1, SLC25A3, MDK, RPL35, HSP90B1, RNH1, UBE2C, DKC1, MYH10, GCLM, NDUFA13, FUBP1, HNRNPH2, NCAM1, GTPBP4, GRN, MRPL27, TOMM20, NDUFB9, RPL10A, RPLP1, RPL36AL, RPLP2, EIF2S3, MYL12A, GNAI2, PFDN1, SEC61G, IFI6, CD99, RPL31, UHRF1, TCP1, PSMD14, NCOR2, PDGFD, RPS19, EIF5, PSMA5, PRRC2C, DCTN2, PPIA, TNNC1, H3-3B, DNAJC2, RPL24, EIF2S2, PRELID1, HTRA2, NUTF2, HYPK, MCTS1, MRPL35, ALYREF, HINT2, CENPF, LAMTOR5, MBNL3, NUCKS1, PRDX1, ATP5MK, TOMM6, ITGB1, UQCRC2, ENO1, NDUFS8, HSBP1, RPL8, CALM1, ATP5MC3, CCNB1, EMP1, SSR2, RPS2, RALBP1, CAPZB, SERP1, TMEM9B, SUMO2, NIP7, NASP, YWHAB, CLNS1A, RAN, COX5A, FDPS, PSMD1, ACTB, UBE2G2, PSMB7, NDUFA8, COPE, HNRNPAB, ILF2, HP1BP3, RPS12, POMP, HDGF, SNRPN, EEF1A2, COL6A3, KPNA4, PNRC1, COX7C, TPM1, RPS13, VIM, HMGB2, NHP2, FERMT2, RPL6, SPTBN1, GPI, EIF1AX, GLRX5, C22orf39, TUBA3E, UQCRHL, SPCS1, MRPS23, RPL27, NDUFA2, TNNT2, MRPL24, DYNLRB1, PFDN5, TMSB15B, BRI3, NDUFS3, NOP56, CORO1C, NDUFS2, ARCN1, ARPC2, PFDN6, COMMD4, NDUFS5, TBL1X, TBCA, COL1A1, CDH15, PSMD3, ANXA5, NDUFB7, DCN, GNG5, PSMD7, TMED10, RPL32, SRP14, EIF3B, RPL23, EIF4EBP1, HNRNPA2B1, HMGB1, PRKAR1A, MRPL51, UBB, EDF1, PMP22, ACTA1, RPL26L1, NDUFA10, UCHL5, PPA1, NDUFA5, RPL9, DDX5, ATP5MJ, NDUFS4, IER3IP1, NDUFB5, THY1, RPL23A, GAPDH, GPX4, ABCE1, RPS14, ZNF207, ATP5PB, RPS21, PPP1CA, ATP5ME, ZNF706, TPX2, CDC20, RPL22L1, RPL7A, NUS1, NDUFS7, CKB, COX7B, COL4A1, SYNCRIP, S100A11, NSA2, AIMP1, CD81, COX6A1, UQCRQ, U2AF1, RPL38, TIMM17B, CST3, DYNC1H1, AIMP2, RPS7, BASP1, PDIA3, RSL24D1, COX17, UBL5, PSMA3, SERBP1, CYCS, NOP16, MPC2, PPIB, RACK1, FKBP1A, NDUFB4, MSN, SET, GSPT2, SKP1, ACAD9, NDUFB1, PHLDA2, RAD23A, RWDD1, TPM3, AARS1, NDUFC2, DDX27, RPL12, HYOU1, DNAJA2, EIF3M, COL5A1, ANXA2, RAB7A, SLC25A5, MAPRE1, FXYD6, ASPM, SPCS3, NDUFB10, KIF4B, NPM1, SNRNP25, TOMM7, GHITM, EIF3D, RPS4Y1, HMGB3, NDUFB3, RPLP0, NDUFAB1, CSRP1, PPID, NUDT16L1, SNRNP27, CD47, MRPL9, TIMM10, SOD1, SMC2, C1QBP, MAIP1, RAB6A, UQCRC1, GPC1, SRSF7, CACYBP, SFPQ, TOP2A, RPL4, CAPZA1, UBE2N, PSMB3, COX7A2, GNAI3, ADH4, PSMA4, PSMB1, MANF, PPIG, TNNI1, CHMP4B, RPL39L, GLRX3, TMEM258, NDFIP1, VCAN, EEF1A1

Column: CPR-57-e13545-s005.xlsx-prolife_vs_myoblast3SJ_expre-label
Genes (12): SRSF7, CCT8, CAPZB, NCAM1, ASPM, TPM1, TPM3, KIF4B, TPM2, ATP5F1C, CENPF, RPS24

Column: CPR-57-e13545-s005.xlsx-prolife_vs_myocyteSJ_express-gene_short_name
Genes (685): ZEB1, MSN, RPL36AL, SEC61B, DNAJC7, UQCRB, TXNDC17, EIF4EBP1, PSMA6, LSM3, TCERG1, POLR2F, NIFK, RPL29, PSMA2, RPS4Y1, RAB6A, UBE2N, MYH9, CBX3, SMARCA5, PSMD2, BZW2, ARPC1A, ATP5MC1, PRDX1, AP3S2, PSMB2, IPO5, RPS29, RPL9, CTPS1, SRSF3, DEK, GSPT2, NOP56, MBNL3, RPS20, REEP5, NAP1L4, ATP5MF, PNISR, NSA2, DAZAP1, DCTN2, FTH1, UQCRHL, THY1, GSTM3, IPO7, RPS14, SNRPN, IFT20, PDIA6, ACTC1, NASP, FDPS, ATRX, CDH15, TMED5, TPM2, NPM3, GCLM, H2AZ1, MRPS11, TXN, MANF, BRI3, ASNS, OLA1, SERBP1, TMEM258, SRP14, RPL36, NOP16, RBIS, PTP4A2, TOMM40L, CD99, HNRNPAB, CSNK2A1, RAN, NMRK2, AHSA1, APLP2, EEF1B2, PENK, VIM, MRPL27, MAPRE1, SUMO2, EIF4A3, LBR, YBX3, SEC11A, MAGOH, ATP5F1D, NOP58, COX4I1, TPX2, RPS21, NDUFA8, EIF3I, SERPINE2, CD81, NUTF2, RPL34, PPFIBP1, GPC1, CIAO2B, PPIL1, TMSB15B, CLNS1A, MYOD1, POLR2I, CCT2, IER3IP1, HSPA9, PPIA, PSMC5, MAIP1, HDGF, RPS24, AIMP1, NDUFB9, HP1BP3, GRN, HDLBP, HNRNPA2B1, HSP90AA1, PRDX4, PSMA5, EEF2, BZW1, TIA1, RPL14, TIMM13, SPTBN1, NDUFV2, TBCA, COMMD4, WIPF1, H2AZ2, COX17, NDUFB8, HM13, RPS11, U2AF1, ZNF207, PRPF8, SDF2, RPL37A, GADD45A, PPIB, VCP, TMED10, ALYREF, PSMB1, RPL7A, COL6A3, HNRNPA3, MRPS24, NHP2, URM1, RPS19, ILF2, PDCD5, ACTR3, SLC25A6, PARP1, FUBP1, CAPRIN1, EIF3H, SERP1, GNAI3, LAMTOR5, SSB, ATP5MC3, PSMB6, MPC2, TCOF1, SNX1, SMARCE1, GNL3, PCNA, MRPS28, HNRNPDL, RAD23A, MRPS21, GPI, SRP72, DBI, COX6C, SSBP1, RPL13, RAB1B, BRD2, SNRPE, PABPC1, HSPA5, PFDN4, NDUFB6, RPL19, RTF1, DOHH, PSMA3, YBX1, NOP53, C22orf39, RPL39L, SNRPD3, PFDN6, CWC15, ACTG1, UBE2G2, HNRNPD, POLR2L, EIF5B, PSMA4, RALBP1, UBB, NDUFB4, PPA1, RPL32, PSMC2, BCAP31, RPL15, PSMB3, CCT8, NME2, TPM1, HSP90B1, ENO1, PSMB4, NDUFAB1, ARPC2, TMEM9B, RPL37, EEF1A1, UQCR11, MRPL33, TMSB4X, RAB7A, RPL38, RPS10, COX5B, RACK1, ACTB, RNH1, CDC5L, EIF3G, MRPL57, LUC7L3, SPCS3, HMGB3, MCRS1, DCN, RPL3, GLRX5, DLGAP4, ATP5PD, SPEN, EIF6, GHITM, CST3, EIF1AX, MRPS33, SH3GLB1, COL4A1, PSMA1, BSG, MATR3, PGK2, FAM133B, GPX4, UBE2C, MRPL18, PPDPF, COPB2, LLPH, ARPC4, UBR7, MMP2, CALM1, EIF3F, CHURC1, S100A10, ID1, COX5A, PSMD4, BASP1, ATIC, ZC3H13, TIMM44, PGLS, SNU13, PHB1, ZNF706, NDUFS5, METAP2, UBE2Q1, NOP14, SUMO3, RPS15A, MRPL35, MYOG, MRPL28, SMARCC1, TUBA3E, CORO1C, RDX, CSNK1A1, PSME3IP1, RPL18A, HSPE1, PUM1, RPN1, RPL27, CALM2, ANXA2, LDHB, PRPF40A, ZNF593, PRRC2C, GNAI2, UQCRQ, EIF5, ARGLU1, ECI1, NDUFA6, CNPY3, MDH2, BRD7, RPS23, MYH10, EIF3E, RPLP2, MRPL12, POLR2E, NACA, HNRNPA1, RSL24D1, SPCS1, CDV3, ARL1, TRAM1L1, CCNB1, MRPL24, VDAC2, SLC25A5, RPL17, RPL22, COL1A1, AKIRIN2, RPL7, CCT5, UBA52, NTMT1, CANX, UBL5, ETFA, MRPL40, DYNLRB1, PSMA7, SNRPB2, ATP5F1C, RPLP1, CTSV, TNNI2, HNRNPR, SSRP1, SUB1, IFI6, PFDN2, GTPBP4, ATP5ME, FKBP3, SNRPF, KPNA4, CDKN1B, C1QBP, CCT7, RBX1, HNRNPU, THYN1, MRPL44, RPS27A, DDX46, TOMM7, RPS12, RPS17, RPL22L1, SEC61G, RPL23, RPL30, AARS1, NDUFB5, CSRP2, TOMM20, PDGFD, MRPL51, LMNA, TCP1, SSR2, HSPA8, MYL12A, PSMD14, NDUFS3, TBL1XR1, HTRA2, PSMC1, DKC1, THOC7, PLOD1, DDX27, FXYD6, EIF2S2, MRPL9, SNRNP27, SELENOK, PNRC1, RNF130, RPS3A, MICOS10, RAB2A, GCSH, NDUFS7, NAP1L1, RPN2, S100A11, DNAJC2, CKB, FXR1, OASL, ASPM, CDK1, ADH4, PHPT1, RPS13, ITGB1, UHRF1, VCAN, CDC25B, SDHAF2, DYNC1H1, COX6A1, RPL31, COX7A2, EIF2S1, RPL4, RPS16, TGFB2, PSMD3, FAU, BTF3L4, TNNC2, PSMB7, WDR3, SMDT1, RPL11, SAP30, NDUFS2, THRAP3, NUCLEOLIN, SRSF7, EEF1D, COMMD3, NDUFB10, UCHL5, EIF3L, FGFR4, RPL8, HNRNPH3, SNRPD1, TPI1, MRPL23, NCOR2, LSM12, RPS7, PPIG, ATP5F1B, SRRM1, ATOH8, RPS6, CCT6A, RPL24, MRPL43, PLS3, GNG5, EBNA1BP2, TAX1BP1, NDUFA5, TIMP2, PNN, LAMTOR2, COXFA4, PIN4, RPL5, SNAPIN, POMP, FHL3, SLIRP, STMP1, HDAC2, TMEM223, EIF3A, IMPDH2, EDF1, FKBP1A, RPL6, HSPB1, SF3B6, RPS28, NDUFA13, SAP18, H3-3B, NDUFV3, STMN1, MICOS13, BUD31, CAPZB, OAZ1, AKAP9, LDHA, PAFAH1B1, PSMD7, SLC25A3, NDUFB7, ANXA5, GLO1, RPS3, EMP1, NDUFB2, PDCL3, SYNCRIP, HINT2, HYPK, UBE2D3, RWDD1, RPLP0, RSL1D1, CNOT9, ERH, TPM3, UQCRC1, PSMC3, RPL12, UQCR10, LAP3, SIVA1, CCND1, NDUFA10, NDUFA12, DDX5, CPLANE2, MRTO4, HNRNPH2, GAPDH, CD47, PSMD12, RPSA2, RPL10A, HMGB1, EIF3D, RBM39, DNAJC8, KPNB1, PTBP1, NDUFS8, PHLDA2, COPE, ATP5PF, SPC25, TOMM6, RBM24, CYCS, RCHY1, YWHAB, PFDN1, RPIA, RPL35A, HSBP1, VAPB, UBE2D2, DAD1, ENY2, TCF12, RPS2, CHMP4B, SKP1, H3-5, CSRP1, UBE2F, SRSF11, CAPZA1, ABCE1, TOP2A, ZC3H15, PRDX3, NIP7, NPM1, ATP1A1, NDFIP1, PDIA3, SNRNP25, PPID, EIF2S3, NDUFS4, PFDN5, RPS15, ACAD9, SET, TMED2, ROMO1, KARS1, RPL23A, RPL35, HSPD1, RPL7L1, NDUFC2, SFPQ, NDUFB3, PSMD6, RPS8, PSMD1, TIMM10, COX7B, RPL26L1, TPT1, TBL1X, RBM10, HYOU1, DNAJA2, KDELR2, RPL21, DSTN, CKAP2, EIF3J, PPP1CA, EIF3M, CACYBP, GLRX3, COL1A2, ATP5MK, PSMC6, PRKAR1A, EIF4G2, PRELID1, NUCKS1, EIF1, ALDOC, ATP5MJ, SUPT4H1, EIF5A2, SRP9, NDUFB1, HMGB2, COL5A1, SMC2, S100A6, JPT1, ATP5PB, RANBP1, TRA2B, MCTS1, MRAS, MRPS23, SPTAN1, ARCN1, HSP90AB1, TIMM17B, COX7C, EPRS1, ATOX1, SVBP, NUDT16L1, NUS1, ANP32B, GPX1, ATP6V0C, SOD1, RPL27A, EIF3B, BTF3, UQCRC2

Column: CPR-57-e13545-s005.xlsx-prolife_vs_myocyteSJ_express-label
Genes (12): CAPZB, ASPM, TPM1, CCT2, CCT8, RBM24, DNAJC7, ATP5F1C, CCT6A, HNRNPA3, RPS24, CSNK1A1

Column: CPR-57-e13545-s005.xlsx-prolife_vs_myotubeSJ_express-gene_short_name
Genes (706): LAMTOR5, FERMT2, ACTB, CCT5, DNAJC2, MRPL28, RNH1, DDX27, UQCRC1, VCP, UBB, PRRC2C, PSMD2, PSMB4, NDUFB10, PFDN5, BRD2, TCF12, PSMC5, RPL29, PRPF8, NDUFS7, SUMO3, UBA52, C1QBP, SMDT1, RDX, HSP90B1, ANXA5, MRPL40, ASNS, YWHAH, FAU, PSMA5, TBL1X, SET, TUBA3E, PSMA7, PIN4, RPL10A, DNAJB2, PDIA6, SSBP1, HNRNPDL, PPDPF, FHL3, RPS8, EIF5A2, JPT1, NDUFB8, SAP18, GRPEL1, C22orf39, PDGFD, ZNF207, RPL32, MBNL3, NOP16, RPL7, CHCHD10, TRAM1L1, NCOR2, RPL9, MICOS13, TOMM7, NDUFB3, CPLANE2, MRPL43, UQCR11, TOMM6, ANXA2, ANP32B, SERBP1, PPID, APC, NPM3, PPA1, DBN1, S100A6, RPS7, RPS19, SSRP1, BRI3, EEF2, PPIA, RAD23A, GPX4, ATP6V1D, OAZ1, TRA2B, CTPS1, HADH, ATOX1, UBE2D3, NOP14, TNNC2, MRPS21, HNRNPH2, ATP5MJ, ZNF593, CALM2, THYN1, URM1, DLGAP4, RPS10, CD99, TUBB6, SEC11A, DAD1, RPS2, GCLM, GLO1, HNRNPA3, HNRNPA1, UQCRHL, ATP5ME, SREBF2, NUCKS1, RSL1D1, DYNLRB1, EIF3D, TIMP2, PSMD12, RAB1B, PUM1, COX7B, EMP1, EIF3H, RPL17, MYL12A, NDUFA5, SRSF11, RAN, RPL6, SNRPF, SH3GLB1, PGK2, SLIRP, EIF3J, RPS15A, KDELR2, RPL11, ATP5F1D, CCNB1, EFHD1, SAT1, NOP53, SUB1, CKB, CANX, AP3S2, RAB6A, GNG5, NMRK2, CAVIN4, EIF3E, RPL38, ATP6V0C, POLR2F, RBM24, ACTR3, RPL7A, HMGB2, ANKRD1, ENO1, LUC7L3, FXYD6, MAPRE1, EIF4A3, CHMP6, UQCRB, PCNA, NDUFB5, CHMP4B, NDUFS3, NDUFC2, CSNK1A1, EIF2S3, COX6C, MYH9, SYNCRIP, POLR2L, MRPL16, ATP5F1C, PALD1, ARGLU1, GSTM3, MAIP1, RPL27A, MPC2, AKAP9, SRP9, POLR2E, RANBP1, HYOU1, RPLP1, CD47, ARPC1A, DNAJA2, TCP1, TMSB4X, SNAPIN, RPS20, PSMA3, CSNK2A1, DCTN2, COL1A2, PRELID1, HP1BP3, ALDOC, PRPF40A, EIF1, EIF3B, NDUFA6, RPL22, BTF3, ECI1, ZNF706, ZC3H13, SMARCA5, MRPL27, PHB1, MRPL44, LAP3, ATRX, ZC3H15, GNAI3, DES, TIMM10, DNAJC8, POLR2I, CLTB, PSMD6, BRD7, CORO1C, MYOG, SRSF3, RPL23A, EEF1B2, HSP90AB1, GPX1, PSMC6, STMP1, NHP2, ARPC3, SNRNP25, SNRPE, MYBPHL, FXR1, LDHB, CACYBP, DDX46, NDUFB4, SDF2, UBL5, ARCN1, SUMO2, ATP5PD, EIF3F, PSMC3, EIF3G, SDHAF2, HSPE1, BUD31, AKIRIN2, NUCLEOLIN, RPS3A, UQCRC2, BZW2, GLRX5, SPCS1, H2AZ2, GAPDH, RPS28, COX5B, EIF2S1, RPL13, MRPS23, RBX1, GLOD4, PSMB6, PTBP1, PPP1CA, ATP5MF, DDX5, MYL1, CWC15, MYH10, H3-3B, CSRP1, COMMD3, ID1, TNNT3, UBE2G2, CDH15, NUTF2, MRPL33, PFDN1, ETFA, EDF1, RPL5, EIF3A, TIMM17B, HNRNPH3, RTF1, TPM3, EPRS1, S100A11, TXNDC17, MCTS1, TNNI2, MYMK, FUBP1, PSMD7, ENY2, RPL37A, HM13, EEF1A1, HNRNPA2B1, RPLP0, DBI, COXFA4, STMN1, MRPL9, RALBP1, ATP5MC3, COX6A1, DKC1, CCND1, RPS6, DOHH, SLC25A6, TCERG1, UBE2F, ATOH8, COX7A2, RPL31, UQCRQ, UCHL5, CALM1, ARPC4, TNNI1, LBR, SRP14, SRRM1, AURKAIP1, FABP3, PLS3, U2AF1, NDUFB7, NDUFA13, GLRX3, CDV3, MRPS24, ZEB1, HNRNPR, FTH1, S100A10, ATIC, TIA1, YWHAB, KPNA4, COX5A, CDKN1B, TCOF1, BSG, ARL1, BCAP31, SPCS3, MYOD1, PRDX4, H2AZ1, RPN1, VAPB, LSM3, TIMM13, APLP2, COPE, HSPB1, SNU13, HSP90AA1, EIF5B, PACSIN3, NAP1L1, KPNB1, NSA2, NDUFB1, MRAS, UBE2Q1, COX7C, NASP, TXN, ABCE1, HSPD1, TPT1, PSMB7, NDUFS2, CAPZB, GNL3, PFDN6, HNRNPAB, SPTBN1, OASL, SF3B6, RSL24D1, DEK, PSMB3, FKBP1A, UCHL3, NDUFB9, RPS12, AIMP1, GADD45B, HSPA5, PSMD3, IFRD1, COX17, RBM38, SNRPD1, MSN, IFI6, GTPBP4, ERH, YBX1, PFDN2, EIF3M, RPS21, ACP1, RCHY1, SLC25A3, PSMB1, ACAA2, KARS1, CCT8, DYNC1H1, SELENOK, PNISR, NEXN, TNNC1, MOB4, PGLS, PSMA2, NDFIP1, LSM12, TPM2, TOMM20, RPSA2, PRKAR1A, NDUFS8, GRN, MRPL12, NDUFAB1, TMSB15B, DSTN, HDGF, VDAC2, ARPC2, GSPT2, FAM133B, COL1A1, EEF1D, CD81, MDH2, SRSF7, NUDT16L1, POLR2C, MRPL24, LLPH, IPO5, PHPT1, EIF5, RPL30, SIVA1, RPL34, PSME3IP1, PPIB, CST3, PARP1, PRDX1, ADH4, EIF3I, SEC61B, PDCD5, CBX3, EIF3L, EIF6, ZMAT2, CYCS, RBM39, GPC1, MRPS33, PSMA6, SSR2, ATP5PB, HYPK, RPL12, COPB2, NDUFS4, NDUFB2, POMP, RBIS, IPO7, SERP1, LAMTOR2, ROMO1, HINT2, SYF2, RPL24, TPM1, CAPZA1, CIAO2B, CFL2, ATP5MC1, THOC7, CDC5L, NUS1, DNPEP, DNAJC7, TIMM44, FKBP3, UBE2N, EIF4G2, RPS17, RPS27A, THRAP3, MRPL51, BTF3L4, PABPC1, AARS1, RPLP2, ILF2, MAGOH, PDIA3, SKP1, RPL3, MRTO4, PSMB2, PNRC1, MRPL57, AHSA1, RPL22L1, HSBP1, MCRS1, PSMD1, RPL36AL, FDPS, RPL37, RACK1, PDHA2, USO1, UBE2C, TPX2, CDH2, HSPA8, EIF4EBP1, NIP7, IFT20, LMNA, MRPL18, TRIM55, PSMA4, OLA1, NIFK, SPTAN1, RPL23, GPI, TMEM9B, ACTC1, RPL26L1, GTF2A2, H3-5, ATP5MK, ACAD9, SMARCE1, COMMD4, SH3BGRL, TMEM258, TMED2, ITGB1, BIN1, ALYREF, RPN2, RPL15, TAX1BP1, SLC25A5, UQCR10, DNAJA1, SNRPN, NME2, MYL9, NOP56, VIM, RPS23, TPI1, TOMM40L, RAB7A, PTP4A2, MICOS10, KIF1B, TMEM223, RPL35A, PPFIBP1, PFDN4, NDUFA10, DDX1, RPS29, BASP1, MRPS11, PPIH, PHLDA2, HDLBP, ATP5F1B, RPS16, NDUFV2, SSB, ASPM, METAP2, GHITM, CCT6A, TMED10, CLNS1A, EBNA1BP2, NDUFA12, MDK, PSMA1, RPL7L1, RARS1, CHURC1, MANF, SOD1, IMPDH2, RPS15, ATP5PF, NTMT1, TNNT2, CCT2, RPL19, LDHA, SNRNP27, YBX3, PSMD14, NPM1, HTRA2, PAFAH1B1, HDAC2, PNN, PRDX3, HMGB3, COX4I1, RPL39L, RPS11, MYL11, NDUFV3, NDUFA8, RPL21, EIF1AX, RPL27, NDUFB6, NOP58, RAB24, SNRPD3, HMGB1, CNOT9, GADD45A, PPIL1, UBE2L3, MT4, SDHB, RPS13, NDUFS5, MRPL23, RPS3, BZW1, CCT7, RPL18A, NACA, SFPQ, RPS24, PDCL3, SVBP, TBCA, RPL8, PSMC2, RPL4, COL5A1, SEC61G, RPL35, EIF2S2, NAP1L4, WDR3, RPL36, CRYAB, PSMD4, ARL6IP5, UBE2D2, PPIG, RPL14, HNRNPU, SNX1, ACTG1, RPS4Y1, RPS14, IFIT5, EXOSC1, MRPL35, PSMC1

Column: CPR-57-e13545-s005.xlsx-prolife_vs_myotubeSJ_express-label
Genes (12): TPM1, TPM3, RPN2, HM13, NACA, CCT8, TMED2, ATP5F1C, SRSF7, CAPZB, RPS24, ASPM

Column: CPR-57-e13545-s005.xlsx-prolife_vs_myofiberSJ_expres-gene_short_name
Genes (697): NOP58, GRN, LAMTOR5, ATP5MJ, SPCS3, PSMC5, MRPS33, GPC1, ALYREF, UBE2H, BUD31, RPL27, COX7A2, PDIA3, PNRC1, SNRPF, RPL6, PGLS, KPNB1, NDUFA12, FXR1, PSMC2, VCP, YWHAH, RPL27A, UBA52, CDH15, GTPBP4, CCT5, MAIP1, NOP56, NOP16, EIF4EBP1, RPS8, TMSB4X, S100A11, CHURC1, COMMD4, DBI, SSB, AARS1, SET, CD99, PCNA, TMED2, TIMM10, DAD1, MDK, SNRNP25, ZNF593, MRPL40, H3-3B, SAP18, PSMA4, HSP90AA1, ACTC1, RPN1, RPS11, RPL14, MYOZ2, TCF12, ATP5F1B, RPL21, TPX2, RPS3A, PPA1, MRPL51, GSTM3, SRSF7, CWC15, FXYD6, PNISR, MYH10, CYB5R1, HSPA5, HSP90AB1, RPS27A, DYNLRB1, NDUFB1, TPT1, TOMM40L, ATP5PB, RPS13, PPID, NUS1, POLR2E, NDUFB10, NAP1L1, MRPS21, FKBP1A, ZNF706, ATIC, TCOF1, ATP5MF, USO1, MICOS13, NDUFAB1, SMARCE1, CDH2, RNH1, CCND1, PDIA6, ATP5MK, TRIM54, SNRPE, GNG5, UBE2F, ANKRD1, PRDX1, SUB1, PSMC6, UBE2D3, AIMP1, SPTAN1, EEF1D, UQCRQ, CSNK1A1, ERH, RPLP2, RAN, SSBP1, COX5A, PHKG1, EIF2S2, HMGB2, FDPS, ECI1, RPS10, BRI3, DBNDD1, NUCKS1, DDX27, NDUFV3, EXOSC1, STMP1, RAB6A, PSMD12, RPS3, HNRNPDL, MAGOH, NSA2, NDUFB2, OCM2, PNN, PSMB1, PFDN6, ZC3H15, DKC1, MRPS23, NIP7, RPS17, MYMK, APC, EBNA1BP2, IPO5, NDUFA13, UBB, EIF3I, HNRNPA1, NDUFS7, RANBP1, LDHA, EEF1A1, NUDT16L1, KPNA4, UCHL1, RPL23A, EIF3F, NDUFB3, MYL9, SLC25A5, SAT1, CD47, GLRX5, MRPL27, RPN2, MYL11, BTF3L4, CACYBP, HNRNPU, RPS15, PSMC1, EIF3M, EEF1B2, PSME3IP1, ARPC2, RPL37, NDUFV2, ENO1, OASL, PRKAR1A, GPX4, DNAJA2, LLPH, PSMD2, NACA, SUMO3, EIF4G2, HSPE1, RPL7, GADD45B, TUBA3E, VAPB, BASP1, TRAM1L1, THRAP3, EIF2S3, RPL23, PLOD1, OAZ1, RDX, CCDC88C, BZW1, RPL38, ILF2, MRPL33, PSMD14, RAB2A, RPS21, HYPK, PSMA2, KARS1, COXFA4, NDUFB9, CIAO2B, ANXA2, MRPL57, RPS16, NCAM1, DBN1, RPS6, EIF3A, PMP22, MYOG, U2AF1, BCAP31, PSMB4, ACTR3, MICALL1, PTP4A2, RPS7, TMEM223, HM13, ZC3H13, RPL7L1, PFDN5, RPL35, ARCN1, NDUFS8, TPM3, PABPC1, SNRPN, OTUD6A, COPG1, VIM, ETFA, DNAJC7, ARGLU1, HNRNPA2B1, POMP, NDUFB5, ID1, TPI1, POLR2C, PFDN1, DYNC1H1, RPL12, PARP1, HMGB1, TNNI2, MRPL28, PSMD4, POLR2L, SELENOK, DNAJA1, CYCS, RPL4, TPM2, ATP5ME, REEP5, HNRNPA3, RPL11, GHITM, EIF6, MRPS24, GNAI3, PSMA1, TIMM44, MYL12A, TGFB2, GLRX3, PIN4, CBX3, TXN, SNRPD1, ATP5PD, SMDT1, RBM39, RPL10A, PSMD7, COX6A1, RAB7A, RBIS, PSMD1, NDUFA2, SERBP1, ATRX, H2AZ2, UBE2D2, HK1, LSM12, CDKN1B, SEC61B, RPL29, NUCLEOLIN, HINT2, UBE2G2, CAVIN4, PPDPF, RPL22, CD81, COX4I1, ROMO1, PHB1, GAPDH, LMNA, HSP90B1, HNRNPH3, PPP1CA, PRELID1, DNPEP, NDUFA8, NOP53, JPT1, CSRP1, NDUFB6, NEXN, RPL24, RPL18A, THYN1, MCRS1, AKIRIN2, TNNT2, DNAJC2, LBR, MRPL12, TRA2B, CHMP4B, TNNT1, RPL7A, BZW2, ATP5PF, NDUFB4, IFT20, RPL17, MRTO4, RAB1B, CFL2, RPL36, DST, MVD, FTH1, CAPZB, LDHB, RPL31, MRPL23, CCT8, TBL1X, SNRPD3, CCT2, PRDX3, SDF2, MPC2, DSTN, AURKAIP1, EIF3J, CAVIN1, FAM133B, TNNT3, RPS28, MICOS10, CST3, TMED10, PSMA6, DMD, NTMT1, LMO7, CALM2, PFDN2, MDH2, ASNS, DDX5, ABCE1, CPLANE2, EDF1, HDGF, CAPZA1, APLP2, MYH15, ALDOC, RALBP1, MRPL18, PHLDA2, COX6C, NMRK2, TOMM7, RPLP0, HNRNPR, NDUFA6, UBL5, S100A6, NDFIP1, RPL19, DNAJC8, ATP5MC3, PSMA7, EEF2, TRIM55, TMSB15B, RPL15, CRYAB, PSMB7, POLR2I, PSMA5, NCOR2, PUM1, PPIL1, MYBPHL, HSBP1, PRRC2C, RPS20, BIN1, RPS29, YWHAB, HNRNPH2, SEC61G, PSMD3, CDC5L, NAP1L4, POLR2F, TOMM20, MRPL35, EIF3E, RPL34, ADSL, TXNDC17, FKBP3, COPE, RPL3, S100A10, PPIA, FUBP1, RPS15A, DLGAP4, FAU, RBM24, RBM38, RPL22L1, UQCR11, RPL39L, EIF5A2, RPL9, RCHY1, UQCR10, UQCRC1, PSMB6, SNRNP27, IER3IP1, MSN, RPS24, TIMP2, ARPC1A, RPS12, FERMT2, PRPF8, SLIRP, OLA1, TPM1, PSMB2, NUTF2, CKB, NDUFA5, EIF3L, PLS3, MRPS11, GADD45A, ARL1, SH3GLB1, SYNCRIP, SSR2, SOD1, VDAC2, WDR3, EIF3H, CORO1C, PDCL3, EEF1A2, SVBP, MT4, C1QBP, CACNG1, NHP2, UCHL3, SUMO2, ACTB, AHSA1, MRPL44, SRSF3, BRD7, COX17, NDUFC2, RPL36AL, SLC25A3, HSPA8, PSMA3, TBCA, PPIB, ATP6V0C, SYPL2, RBX1, ATP5F1D, TCP1, HP1BP3, CCNB1, EIF5B, SNAPIN, MAPRE1, TIMM17B, COX5B, METAP2, MYL1, RPS19, EIF5, IPO7, TNNC1, SREBF2, DCN, COL5A1, ADRM1, URM1, TIA1, MRPL9, NDUFS4, NPM3, BSG, MYL10, NPEPPS, RPL30, ZNF207, CHCHD10, RAD23A, HDLBP, UBE2N, RPL32, SH3BGRL, SPTBN1, RPL35A, LAMTOR2, PSMD6, ATP5MC1, SKP1, TIMM13, PPIG, ANXA5, EIF3B, RSL24D1, SLC25A6, TNNC2, CCT7, HSPB1, MYH9, ACTG1, BTF3, KIF1B, PPFIBP1, MBNL3, RPSA2, TMEM9B, NDUFB7, ADH4, EIF3G, LSM3, MRPL16, PAFAH1B1, EIF4A3, RPS4Y1, GCSH, RPS14, HSPD1, YWHAE, EIF1, HTRA2, DES, COX7C, ACAD9, GNL3, DPY30, YBX1, PRDX4, ACAA2, CANX, CLTB, RPS23, MRAS, UBE2C, CCT6A, EIF3D, UQCRC2, TMEM258, COPB2, H2AZ1, COX7B, HNRNPAB, ATP1A1, RPS2, PRPF40A, C22orf39, ITGB1, ATOH8, UQCRB, PSMC3, THOC7, CDV3, RPLP1, NDUFS3, ATOX1, DCTN2, PHPT1, TNNI1, MANF, IMPDH2, RPL26L1, NDUFA10, AP3S2, SERP1, RACK1, ACTA1, SRRM1, INSIG1, LAP3, SDHAF2, ATP5F1C, CSNK2A1, COPS9, ASPM, AKAP9, MRPL24, SRP9, TOMM6, SPCS1, COL1A1, ACP1, PDCD5, PACSIN3, PSMB3, NDUFS5, UQCRHL, STMN1, RPL37A, RPL5, CALM1, NDUFS2, ANP32B, SNU13, PDGFD, ITM2A, MCTS1, NDUFB8, EIF1AX, HDAC2, RPL13, SFPQ, GCLM, MRPL43, RPL8, GLOD4, GSPT2, EIF2S1, FABP3, NASP, PTBP1, DOHH, TUBB6, NME2, TAX1BP1, YBX3, H3-5, ARPC4, ATP6V1D, NPM1, EPRS1, ARL6IP5, HYOU1, HMGB3, GPI, PGK2, IFRD1

Column: CPR-57-e13545-s005.xlsx-prolife_vs_myofiberSJ_expres-label
Genes (9): RPS24, ATP5F1C, TPM3, HM13, CAPZB, TPM1, NACA, TPM2, CCT8
